Source: Rummagene, which extracts columns of genes from supplementary tables. Genes are given as human symbols even where the study used another organism, and not in the table's order.

Genes (10): ACVR2A ADORA2B APLNR GABBR1 ID1 KLF6 PDPN PLAUR ROS1 SPHK1
Column: JO2022-2559258.nxml--IFRGs_inflammation-related_genes
Caption: ADORA2B were used to construct the gene signature (Figure 4(c)). Based on regression coefficients (**Table 2**)  9 prognosis-associated hub PRGs identified by multivariate Cox regression analysisIDROS1PLAURACVR2AKLF6GABBR1APLNRSPHK1PDPNADORA2B

Paper: PMC8820901
